Paper: PMC3536779
Source: Rummagene, which extracts columns of genes from supplementary tables. Genes are given as human symbols even where the study used another organism, and not in the table's order.

Column: pone.0052706.s002.pdf-0-Unnamed_1
Caption: and control cells, which showed a global change of gene expression in shikonin-treated cells (**Table S2**)  The list of significantly regulated genes in K562/Shk cell. Cells were treated with shikonin for 18 months, control cells were treated with vehicle as described in Materials and Methods.(PDF)  Click here for additional data file
Genes (8): CFAP161, COL14A1, FSTL5, MGST1, NTS, PCLO, RHOU, TUBB2B

Column: pone.0052706.s002.pdf-1-Unnamed_1
Genes (13): AKR1C3, ALDH1L2, ARHGAP42, CD163L1, FAM107B, GABRG1, IGF1R, KIF1A, MUC15, PGR, SDC2, TMPRSS15, XK

Column: pone.0052706.s002.pdf-2-Unnamed_1
Genes (10): AKAP12, ARHGAP42, COL1A2, IGF1R, MUC15, PAM, PPFIBP1, SH2D1A, SLC16A6, UTRN

Column: pone.0052706.s002.pdf-3-Unnamed_1
Genes (11): ADTRP, CELF2, EFHD1, IGF1R, ITPR2, MRAS, PDGFA, PLPP2, PPFIBP1, TSPAN5, XK

Column: pone.0052706.s002.pdf-4-Unnamed_1
Genes (8): AKR1C2, CELF2, EPHB6, FAM171A1, ITGBL1, KCNMB4, NAAA, XK

Column: pone.0052706.s002.pdf-5-Unnamed_1
Genes (7): CASK, ITGBL1, NRCAM, PAM, PIWIL4, TENM1, XK

Column: pone.0052706.s002.pdf-6-Unnamed_1
Genes (13): CA13, CELF2, COL1A2, EREG, GATA6, NANOS1, PGR, PRICKLE1, RAB31, SDC2, SETD7, TTLL7, XK

Column: pone.0052706.s002.pdf-7-Unnamed_1
Genes (11): ARHGEF26, ARID5B, ITGBL1, KIF1A, PHYH, PRICKLE1, PROX1, RAB31, TNFRSF21, VWA5A, XK

Column: pone.0052706.s002.pdf-8-Unnamed_1
Genes (9): AKR1C1, AKR1C2, CCDC74A, CCND1, EGR1, FOS, LDLRAD3, PHLDA2, PLOD2

Column: pone.0052706.s002.pdf-9-Unnamed_1
Genes (11): FEZ1, HDAC9, KCNJ8, PCLO, PPP3CA, RHOBTB1, RP2, SORCS1, SPATA17, TSPAN5, XK

Column: pone.0052706.s002.pdf-10-Unnamed_1
Genes (9): AKR1C1, BMAL2, NQO1, PLOD2, PTPRF, RAB29, RASGRP3, SPA17, TNFSF13B

Column: pone.0052706.s002.pdf-11-Unnamed_1
Genes (10): AKR1C1, COL4A5, ISG20, ITPR2, KCNJ8, PCDH18, PIH1D2, RSAD2, TNFRSF21, TPM4

Column: pone.0052706.s002.pdf-12-Unnamed_1
Genes (8): BMAL2, CASK, GABRG1, PLA2G4A, PPP3CA, RAB29, TRIO, UTRN

Column: pone.0052706.s002.pdf-13-Unnamed_1
Genes (8): CELF2, EEF1A2, GLRX, KAZN, NQO1, RSAD2, SUGCT, TBX15

Column: pone.0052706.s002.pdf-14-Unnamed_1
Genes (6): ARHGAP26, DRC9, PECAM1, PRICKLE1, SOSTDC1, TCF7L2

Column: pone.0052706.s002.pdf-15-Unnamed_1
Genes (10): COBLL1, DST, GPD1L, ITGBL1, MAP1B, PLCH1, PROX1, TPM4, ZNF85, ZSWIM6

Column: pone.0052706.s002.pdf-17-Unnamed_1
Genes (13): BAGE, DZIP3, ESRRB, GLRX, HJV, MAP1B, NAAA, NQO1, TLNRD1, TNFSF13B, TRIO, UTRN, ZNF697

Column: pone.0052706.s002.pdf-18-Unnamed_1
Genes (12): APOBEC3B, AXL, CDKN1C, IL17B, PDGFA, RFLNB, SLC7A11, SMARCD3, TLR6, TRIO, WIPF1, XK

Column: pone.0052706.s002.pdf-19-Unnamed_1
Genes (11): BRINP3, CLCN5, CTSH, ELK3, GRK3, HDX, IGF1R, QKI, RGS2, RPGRIP1L, ZNF626

Column: pone.0052706.s002.pdf-20-Unnamed_1
Genes (12): ADGRD1, AGTPBP1, C3orf70, CAMK2N1, CDKN1C, DCAF4L2, DPCD, HACD1, LGALS3, VWA5A, WIPI1, XK

Column: pone.0052706.s002.pdf-21-Unnamed_1
Genes (8): ANTXR2, COLGALT2, DCAF4L2, MAP7D3, MLLT11, PSPH, SLCO2B1, TNFRSF10B

Column: pone.0052706.s002.pdf-22-Unnamed_1
Genes (7): ANTXR2, ASPH, CD9, ENC1, LRRIQ3, SIAE, TTYH2

Column: pone.0052706.s002.pdf-23-Unnamed_1
Genes (11): ARRDC3, CLCN5, COBLL1, GAL, HTATIP2, PCDH9, PELI2, PTPRF, SMPDL3A, STC2, TTLL7

Column: pone.0052706.s002.pdf-24-Unnamed_1
Genes (9): ARHGEF10, ASF1A, CDKN1C, CLCN5, HMGN5, HPGD, ITSN1, SLC2A13, XK

Column: pone.0052706.s002.pdf-25-Unnamed_1
Genes (12): C1orf54, CHD7, CLEC2B, DDX60L, GPATCH2, IQCK, NLRP1, PALM3, PECAM1, PEPD, SRGN, XK

Column: pone.0052706.s002.pdf-26-Unnamed_1
Genes (13): ANTXR2, DPCD, EFNB2, FJX1, GPATCH2, MAP7D3, NLRP1, NRIP3, RBMS1, TLR1, TMPRSS15, WIPI1, XK

Column: pone.0052706.s002.pdf-27-Unnamed_1
Genes (9): B3GNT5, BSCL2, CLCN5, ISG20, PRKCB, PROX1, RHOU, SLC16A6, TNFRSF10B

Column: pone.0052706.s002.pdf-28-Unnamed_1
Genes (11): CCPG1, CDKN1C, CHD7, CRYAB, FOXN3, GLA, LOC728392, ME1, NXN, PECAM1, SLC10A7

Column: pone.0052706.s002.pdf-29-Unnamed_1
Genes (12): ALDH1L2, ANXA1, ARG2, CEP162, ENC1, HTATIP2, NDRG1, PITPNC1, PROCR, PTP4A1, PTPRF, TRIO

Column: pone.0052706.s002.pdf-30-Unnamed_1
Genes (8): CD44, GYPB, HPSE, LMBR1, NLRP1, PRKCB, QKI, SLC2A13

Column: pone.0052706.s002.pdf-32-Unnamed_1
Genes (5): GYPB, PIERCE1, TCF7L2, TXNDC2, XK

Column: pone.0052706.s002.pdf-33-TRIM7
Genes (7): BMAL2, CDC14B, CDC42EP3, CFHR1, CLCN5, TMEFF1, USP13

Column: pone.0052706.s002.pdf-34-Unnamed_1
Genes (5): CELF2, MRAS, S100A10, TCF7L2, TMEM273

Column: pone.0052706.s002.pdf-35-Unnamed_1
Genes (6): ASPH, GPATCH2, GYPE, MGST1, RBFA, RGS20

Column: pone.0052706.s002.pdf-36-Unnamed_1
Genes (8): ANTXR2, GART, MAP1B, PRKCB, RBMS1, SIRAL1, SLC38A6, XK

Column: pone.0052706.s002.pdf-38-Unnamed_1
Genes (8): ACAD8, ADRB2, GP6, GYPB, LIG4, RNASEL, TNFRSF10B, XK

Column: pone.0052706.s002.pdf-39-Unnamed_1
Genes (9): DZIP3, EGF, GASK1B, MAP1A, ME1, PIERCE1, PPFIBP1, ZFYVE28, ZNF182

Column: pone.0052706.s002.pdf-40-Unnamed_1
Genes (6): CFAP70, GSN, KCNMB4, LMBR1, STK38L, XK

Column: pone.0052706.s002.pdf-41-Unnamed_1
Genes (5): ASPH, GBE1, MINDY3, SEC14L1, XK

Column: pone.0052706.s002.pdf-42-Unnamed_1
Genes (8): C11orf65, CELF2, HPSE, PRKCB, QKI, TIMP1, TLR6, XK

Column: pone.0052706.s002.pdf-43-Unnamed_1
Genes (8): ASPH, GPATCH2, LIPH, METRNL, SGCZ, SLC45A3, SPATS2L, XK

Column: pone.0052706.s002.pdf-44-Unnamed_1
Genes (11): ATP6V1C1, BBS1, GBX2, MTURN, P4HA1, PCDH9, PPP3CA, SPRY1, SRGN, XK, ZNF420

Column: pone.0052706.s002.pdf-45-Unnamed_1
Genes (11): AKAP12, ALKBH8, CFH, CIRBP, FGFR1OP2, KLF5, SEMA3A, SKAP2, SLC25A23, SLC26A2, XK

Column: pone.0052706.s002.pdf-46-Unnamed_1
Genes (11): BCL2L13, CANX, LATS2, MEF2A, SH2D1A, SLCO2B1, SPAG6, TTC7B, UBE2E2, USP13, XK

Column: pone.0052706.s002.pdf-47-Unnamed_1
Genes (8): AGTPBP1, CDC14B, CLN8, ELL2, GIT2, NQO2, PFKM, XK

Column: pone.0052706.s002.pdf-48-Unnamed_1
Genes (6): B4GALT6, DOCK8, FAM219A, GAD1, ROPN1L, TSPAN4

Column: pone.0052706.s002.pdf-49-Unnamed_1
Genes (10): CEP164, CREB5, DIXDC1, IDH1, LATS2, NPL, PLCG2, SLC16A3, WNT5B, XK

Column: pone.0052706.s002.pdf-50-Unnamed_1
Genes (12): CA13, GLCE, KIF13B, KRCC1, MRAP2, POMP, RPRD1A, SLC16A7, SLC26A2, VDR, WWC2, XK

Column: pone.0052706.s002.pdf-51-Unnamed_1
Genes (9): GYPA, IL16, MXRA7, PAPLN, PKIB, SIRAL1, SLC3A2, TMEM267, XK

Column: pone.0052706.s002.pdf-52-Unnamed_1
Genes (11): AGPAT4, ALG10, CXorf38, CYB5R4, PIK3C2B, SCIN, SLC9D1, SRRD, TATDN3, XK, XPNPEP3

Column: pone.0052706.s002.pdf-53-Unnamed_1
Genes (10): ACVR1C, AMMECR1, CCDC69, FANCB, FMR1NB, IL23R, KNL1, SCIN, TAB3, TC2N

Column: pone.0052706.s002.pdf-54-Unnamed_1
Genes (9): ABCA13, GFOD1, POLE4, STEAP3, TCEANC, THADA, ZBED1, ZNF569, ZNF638

Column: pone.0052706.s002.pdf-55-Unnamed_1
Genes (11): AP1S3, ARHGDIB, B3GNT5, CD96, DDX53, ESYT2, FAM9B, LYZ, MS4A4A, PDHA1, ZFP82

Column: pone.0052706.s002.pdf-56-Unnamed_1
Genes (7): DPY19L4, FANCB, RNASET2, SLC25A43, TMEM17, TXLNG, XK

Column: pone.0052706.s002.pdf-57-Unnamed_1
Genes (8): C1orf53, IBA57, IL23R, OR7D2, PHKA2, REDIC1, SLC4A1AP, XK

Column: pone.0052706.s002.pdf-59-Unnamed_1
Genes (8): CSRP1, EIF1AX, EPAS1, GSTP1, LGALS3BP, PDHA1, SPARC, TGM2

Column: pone.0052706.s002.pdf-60-Unnamed_1
Genes (8): AKR1B1, ARHGDIB, DAB2, IFITM2, ITPR3, LGMN, RBBP7, SELENOP

Column: pone.0052706.s002.pdf-61-Unnamed_1
Genes (10): CAPG, IGFBP4, KRT19, MARCKS, NFKBIA, PON2, SLC29A1, SND1, TBL1X, TIA1

Column: pone.0052706.s002.pdf-62-Unnamed_1
Genes (6): ARL2BP, CPNE3, CTDSPL, FAM3C, LDLR, STXBP1

Column: pone.0052706.s002.pdf-63-Unnamed_1
Genes (13): CKMT1B, CTSS, DHRS3, FUCA1, HACL2, HCLS1, HSPA1B, LPGAT1, NBN, RNF103, SERTAD2, TARBP1, ZBED1

Column: pone.0052706.s002.pdf-66-Unnamed_1
Genes (13): APOE, CAV2, FCGR2A, HES1, ITGB1BP1, MMD, OFD1, PCBD1, PRPS2, SPR, TBC1D4, TNFRSF1B, UNC50

Column: pone.0052706.s002.pdf-67-Unnamed_1
Genes (7): ALDH5A1, BCL2, FCHSD2, HCCS, MAPRE3, MID1, STS

Column: pone.0052706.s002.pdf-68-Unnamed_1
Genes (10): CD37, CHST2, GMFG, GSTM4, LCMT2, PRKX, RAP1GAP, SH3YL1, SLC17A7, STK3

Column: pone.0052706.s002.pdf-69-Unnamed_1
Genes (6): ADA, ALOX5, CD52, CEP350, PSMB9, SNCA

Column: pone.0052706.s002.pdf-70-Unnamed_1
Genes (7): AMMECR1, BTN3A3, CDK5R1, CPS1, IL10RA, POLA1, RAD51

Column: pone.0052706.s002.pdf-71-Unnamed_1
Genes (9): CCNE2, FGF13, FYB1, GSPT2, ING3, PAGE4, PIGA, SLC22A5, STEAP1

Column: pone.0052706.s002.pdf-72-Unnamed_1
Genes (10): AKAP7, CA1, CLGN, MSX1, NMU, PPM1E, RASGRP1, REL, SLC22A4, ZNF91

Column: pone.0052706.s002.pdf-73-Unnamed_1
Genes (9): ANK3, CD33, IL18, MAGEB2, RAC3, SCML2, TPM1, VAV1, ZIC1

Column: pone.0052706.s002.pdf-74-Unnamed_1
Genes (11): ASAP2, BMX, CD96, CYP26A1, FER, HBD, MAGEC1, PNMT, RCC1, SETMAR, SSX1

Column: pone.0052706.s002.pdf-75-Unnamed_1
Genes (6): AMHR2, DDR1, MATN1, NKX2-2, PAGE1, PLAGL1

Column: pone.0052706.s002.pdf-76-ZFX_ZFY
Genes (5): GK, MAGEB1, SSX2B, ST7, VCX2

Column: pone.0052706.s002.pdf-77-Unnamed_1
Genes (7): AQP1, CYB5A, DLG3, MSL3, PKP2, PPP2R3A, SSX3

Column: pone.0052706.s002.pdf-78-Unnamed_1
Genes (5): MUC1, PKLR, PLAGL1, TFR2, ZFX

Column: pone.0052706.s002.pdf-80-Unnamed_1
Genes (9): AQP1, DUT, LCP1, MAGED1, PAPSS1, PIM1, RSRP1, SRI, TAPBP

Column: pone.0052706.s002.pdf-81-Unnamed_1
Genes (6): ADCY3, ANXA3, CYB5A, NFIB, PLAGL1, SYK

Column: pone.0052706.s002.pdf-83-PATZ1
Genes (7): CCDC93, NCKAP1L, NDN, PAK1, PHKA2, RIPK2, SERPINB9

Column: pone.0052706.s002.pdf-84-Unnamed_1
Genes (8): ABCG2, APBA2, BTN3A2, CD24, MAGI2, PKP3, PNPLA4, SELPLG

Column: pone.0052706.s002.pdf-85-Unnamed_1
Genes (7): AIF1, CARD10, CDC42, ITSN2, PCGF1, PEX2, SPAG1

Column: pone.0052706.s002.pdf-87-Unnamed_1
Genes (8): GTF3C2, HACL2, KLHL20, KYNU, MOGS, SSX2B, SYNGR1, TCAF1

Column: pone.0052706.s002.pdf-90-Unnamed_1
Genes (8): ACSL6, DAPK1, FCGR2C, STK3, TGM2, TPM1, TUBGCP4, VCX2

Column: pone.0052706.s002.pdf-91-Unnamed_1
Genes (6): ALAS2, CCRL2, FN1, FYB1, SSX3, SSX4B

Column: pone.0052706.s002.pdf-92-Unnamed_1
Genes (7): CAV1, CCNE2, IFITM3, LPIN1, SLC25A6, SPRED2, TMEM87A

Column: pone.0052706.s002.pdf-93-Unnamed_1
Genes (8): DLG3, FN1, GM2A, MAOA, NME4, OBSL1, TBC1D2B, XK

Column: pone.0052706.s002.pdf-94-Unnamed_1
Genes (9): CCDC69, DOCK2, LRRC8B, NBPF10, NCAPH, NFIB, PPFIBP2, SLC25A6, TCAF1

Column: pone.0052706.s002.pdf-95-PCBP2
Genes (6): ABCA5, CHN2, DPY19L4, MATCAP2, PLCL2, RPP40

Column: pone.0052706.s002.pdf-96-Unnamed_1
Genes (5): CNR1, ELOVL2, MUC1, PGAP1, ZNF75D

Column: pone.0052706.s002.pdf-100-Unnamed_1
Genes (11): ACACA, ALMS1, ANKRD36, CDC42EP4, DSTYK, GK, H2AC16, KHDRBS1, MAPRE3, SELENBP1, XK

Column: pone.0052706.s002.pdf-101-Unnamed_1
Genes (11): ACOT7, AIF1, CDKAL1, CYB5A, DIRAS3, EMX1, GYG2, LRRC41, RXRB, TTC28, ZNF391

Column: pone.0052706.s002.pdf-102-Unnamed_1
Genes (7): CD24, GK, GK3, GM2A, PLCL2, PUM2, SSX3

Column: pone.0052706.s002.pdf-103-Unnamed_1
Genes (8): CPS1, FN1, GK, NBN, SSX2B, XK, ZNF227, ZSCAN12

Column: pone.0052706.s002.pdf-104-Unnamed_1
Genes (11): CCDC92, CDC42EP4, FAM111A, KMT5B, LANCL2, MAP4K3, PEF1, TMEM214, XK, ZNF22, ZNF395

Column: pone.0052706.s002.pdf-105-Unnamed_1
Genes (10): AGBL5, CAPRIN2, DNAJC15, KLF11, LHPP, MAGEH1, REV1, SLC4A1AP, STEAP3, VPS54

Column: pone.0052706.s002.pdf-106-Unnamed_1
Genes (7): ARMCX1, INTS7, KATNBL1, RGCC, SYBU, TMEM62, TRIM39-RPP21

Column: pone.0052706.s002.pdf-107-Unnamed_1
Genes (11): ARAP3, ASRGL1, DNAJC12, NETO2, OPN3, PARP16, PLCXD1, PLGRKT, RNASEH2B, TTC31, WDR33

Column: pone.0052706.s002.pdf-108-Unnamed_1
Genes (11): C2orf42, CTPS2, MAP3K6, MYO19, NSMCE4A, PHACTR4, PHF10, SCG3, SPAG16, SYNJ2BP, WWOX

Column: pone.0052706.s002.pdf-109-Unnamed_1
Genes (14): AHSP, CASD1, FGGY, GPRC5C, MCM9, MED18, MREG, MS4A4A, RBM41, SAMD9, TMEM45A, TMOD2, TRIM68, ZNF180

Column: pone.0052706.s002.pdf-110-Unnamed_1
Genes (13): ANKEF1, CCDC68, CYB5R2, GFOD1, HSFX2, MAN2A2, MYLIP, SAP130, SLC27A6, SLC35F5, TMEM74B, TP53TG3B, TXLNG

Column: pone.0052706.s002.pdf-111-Unnamed_1
Genes (12): ACOT9, APOO, ARHGAP28, CNNM3, CT55, CUTA, H2AC25, PECR, RAB9A, RPA4, TEX11, ZNF395

Column: pone.0052706.s002.pdf-112-Unnamed_1
Genes (11): ADCK2, AMIGO2, CCDC28B, HK2, MOSPD2, NACA, PHF11, PPP4R3B, RDH14, SGF29, XK

Column: pone.0052706.s002.pdf-113-Unnamed_1
Genes (7): ACER3, DNMT3A, KMT5B, PPP1R3B, REV1, VPS54, WARS2

Column: pone.0052706.s002.pdf-114-Unnamed_1
Genes (11): ANKH, ASRGL1, CTPS2, GEMIN8, MARVELD1, MYLIP, NABP1, NETO2, PLCXD1, SLC40A1, WDR33

Column: pone.0052706.s002.pdf-118-Unnamed_1
Genes (14): AMMECR1, ANKRD39, DUSP23, GLIS2, GPR160, LNX1, MEX3B, PPARA, RTL6, SMIM3, STRADB, TCF19, TMEM120A, TMEM216

Column: pone.0052706.s002.pdf-119-Unnamed_1
Genes (10): ARL6, CCL26, CHMP1B, DNAJC12, GDA, NBPF3, OPN3, USP44, WWOX, XK

Column: pone.0052706.s002.pdf-120-Unnamed_1
Genes (9): BTBD7, C12orf57, CDIN1, LRP11, NAV1, OLA1, STING1, TSLIG3B, ZNF512

Column: pone.0052706.s002.pdf-121-Unnamed_1
Genes (14): AGPAT3, BORCS7, BRPF3, DTX3L, EIF2AK4, INO80, KLF13, PDK4, PLEKHA2, PM20D2, SAT2, SYAP1, TADA1, TMEM18

Column: pone.0052706.s002.pdf-123-Unnamed_1
Genes (9): B3GNT5, BCL2L11, GLIPR2, NSMCE3, POLE4, SACK1D, TRIQK, ZC4H2, ZNRF1

Column: pone.0052706.s002.pdf-124-Unnamed_1
Genes (10): CDS1, GDAP1, ITFG2, NAPEPLD, PTRHD1, RPS6KA3, SYK, TMOD2, XK, ZNF436

Column: pone.0052706.s002.pdf-125-Unnamed_1
Genes (11): ANKRD44, CENPV, CYP4V2, GORAB, KLHL15, MAP3K2, PAK1, PTPN21, SPTBN1, STARD4, ZSCAN29

Column: pone.0052706.s002.pdf-126-Unnamed_1
Genes (11): DOCK11, ENY2, FAM174A, IGIP, LYSMD2, MAP3K2, MBTPS2, PPARA, SESTD1, WDR4, ZDHHC23

Column: pone.0052706.s002.pdf-127-Unnamed_1
Genes (11): B3GLCT, ELOVL7, FAM78A, FYB1, HS3ST3B1, PACSIN1, SESTD1, SYNJ2BP, TAB3, TMC8, XK

Column: pone.0052706.s002.pdf-128-Unnamed_1
Genes (6): C6orf136, LPGAT1, PPP1R3E, SOS1, SOX6, TXLNG

Column: pone.0052706.s002.pdf-129-Unnamed_1
Genes (10): ARHGAP28, DNAJC27, FER, ITPRIPL2, KCNE3, KLHL13, MPZL3, TPGS1, WDR20, XK

Column: pone.0052706.s002.pdf-130-Unnamed_1
Genes (10): CIBAR1, FGD4, LINGO1, MYLIP, NMNAT3, RILPL2, SESTD1, XK, ZNF550, ZXDB

Column: pone.0052706.s002.pdf-131-Unnamed_1
Genes (11): ANKRD44, AP1S2, BTNL9, CLHC1, CYP4V2, E2F2, IFTAP, IGSF11, KLHL6, SOX6, XK

Column: pone.0052706.s002.pdf-132-Unnamed_1
Genes (14): CDAN1, GTF2IRD2, PEAR1, PPP1R3E, PTCD3, RAB11FIP3, RAB27B, SAMD9, SP6, TMEM144, WNT3, XK, ZFX, ZNF449

Column: pone.0052706.s002.pdf-133-Unnamed_1
Genes (5): FAAP20, GKAP1, HAUS2, WDR33, ZDHHC21

Column: pone.0052706.s002.pdf-134-Unnamed_1
Genes (6): ACSL6, CKAP2L, IFIT3, PPM1N, SMARCE1, XK

Column: pone.0052706.s002.pdf-136-Unnamed_1
Genes (9): FXR1, GEMIN8, LRFN5, MROH1, NBPF1, PRPS2, RASGEF1A, SOS1, XK

Column: pone.0052706.s002.pdf-138-Unnamed_1
Genes (11): AGBL5, COX7B2, FAM133A, FBXO6, FOXH1, ING3, KLF8, SELENOP, TRIM56, XK, ZNF33A

Column: pone.0052706.s002.pdf-140-Unnamed_1
Genes (12): AGBL3, BCLAF3, CDIN1, DRC8, MREG, NABP1, OBSCN, SLC40A1, TEX11, UBXN10, ZNF33A, ZNF395

Column: pone.0052706.s002.pdf-141-Unnamed_1
Genes (10): DIS3L, GALM, GKAP1, POMGNT1, TC2N, TEX11, USP34, VPS54, XK, ZDHHC21

Column: pone.0052706.s002.pdf-142-Unnamed_1
Genes (5): GALM, KIF13A, SPRED1, XK, ZBTB8A

Column: pone.0052706.s002.pdf-143-Unnamed_1
Genes (8): CIBAR1, GM2A, LVRN, NDUFAF6, RMDN2, TET3, XK, ZFP90

Column: pone.0052706.s002.pdf-144-Unnamed_1
Genes (10): C6orf52, CYP4V2, MELTF, NBPF1, PPDPFL, PPM1E, TSLP, XK, ZNF514, ZNF91

Column: pone.0052706.s002.pdf-145-Unnamed_1
Genes (8): DOCK11, IL40, MLKL, PLEKHA2, SP8, SPART, USP51, XK

Column: pone.0052706.s002.pdf-146-Unnamed_1
Genes (6): C2orf68, CTDSPL2, IRAK1BP1, NAPEPLD, UBXN10, XK

Column: pone.0052706.s002.pdf-147-Unnamed_1
Genes (5): C6orf52, RDM1, WDR76, XK, ZRANB3

Column: pone.0052706.s002.pdf-148-Unnamed_1
Genes (9): HFM1, HSPD1, MAPDA, PASD1, RWDD1, SKAP2, TBC1D8, XK, ZDHHC21

Column: pone.0052706.s002.pdf-149-Unnamed_1
Genes (9): CCDC152, HEPACAM2, ING3, KCNQ4, NPW, RASGEF1A, ST8SIA4, TMED5, WAC

Column: pone.0052706.s002.pdf-150-Unnamed_1
Genes (7): C6orf52, FBXL17, SCAND3, SFN, VRK2, XK, ZNF625

Column: pone.0052706.s002.pdf-151-Unnamed_1
Genes (12): ADCK2, C2orf68, CD52, FBXO41, GM2A, IRAG2, MOSPD2, PPARD, PPP1R16B, RABEP2, SEMA4C, SHFL
